Gene lists read by software from the paper's tables and supplementary files (Rummagene). Names were converted to human gene symbols, whatever the organism studied; row order is not kept.

Genes (10): LAMA2 LAMC1 LAMA4 LAMC3 COL6A3 COL6A1 FN1 LAMB1 SPP1 COL4A5
Column: cells-14-01540.nxml-Table_1-Ligand

Paper: PMC12523985
